Paper: PMC12423835
Gene lists read by software from the paper's tables and supplementary files (Rummagene). Names were converted to human gene symbols, whatever the organism studied; row order is not kept.

Column: ao5c05526.nxml-2-Unnamed_0; ao5c05526.nxml-7-Unnamed_0
Genes (3): EXOSC9, EXOSC10, EXOSC2
